Source: Rummagene, which extracts columns of genes from supplementary tables. Genes are given as human symbols even where the study used another organism, and not in the table's order.

Genes (5): SDC4, CCND1, RAB27A, ARG1, AXIN2
Column: elife-95191.nxml-Table_1-Primer

Paper: PMC11249736
